Paper: PMC12867144
Gene lists read by software from the paper's tables and supplementary files (Rummagene). Names were converted to human gene symbols, whatever the organism studied; row order is not kept.

Column: jci-136-198531-s115.xlsx-NC-related_interactions_Visium-pathway_name
Genes (10): CHDH, CSPG4, F11R, FN1, GDNF, L1CAM, NAMPT, NCAM1, PECAM1, PTN
